Paper: PMC5797414
Source: Rummagene, which extracts columns of genes from supplementary tables. Genes are given as human symbols even where the study used another organism, and not in the table's order.

Column: 12920_2018_Article_334.nxml--Gene
Caption: total, 31 DMPs were identified using the criteria P < 0.01 and |Δβ| > 0.**2**  List of 31 CpG sites showing significant differences in methylation between centenarians and healthy controlsELOVL2HKR1RPTORNLRC5LOC153328ROD1NRP1SMU1CACNA1EHLA-DRALOC400696HLA-AZPLD1ZNF132LSM5AFAP1HLA-CTM4SF1CAPN2NMNAT3UBL4BAGAP1CYP2E1
Genes (21): AFAP1 AGAP1 CACNA1E CAPN2 CYP2E1 ELOVL2 HLA-A HLA-C HLA-DRA LSM5 NLRC5 NMNAT3 NRP1 PTBP3 RPTOR SMU1 TM4SF1 UBL4B ZNF132 ZNF875 ZPLD1
